Gene lists read by software from the paper's tables and supplementary files (Rummagene). Names were converted to human gene symbols, whatever the organism studied; row order is not kept.

Genes (2356): DNAJC16, POLR1C, TMEM209, RBM12, TAF15, CDK11B, PHF6, PAK4, TRMT10C, CST6, AKR7A2, GTPBP4, EIF3F, RBM17, NCAPD2, UGGT1, RALBP1, CSNK1E, CALU, PHF23, RTCB, RBFA, CMTR1, GLCE, PLRG1, TENT4B, FSD1, NCAPH, DCD, RPF2, DHX57, TBL3, AHSA1, CTPS2, TPP1, RHOBTB3, HNRNPD, OPA1, ABCD3, FOXK1, CNOT10, ATP2A2, UBA5, COQ8B, BUB3, PRKDC, ALG5, SRPRA, ZCCHC3, IFIT5, DHRS7B, KRT36, SAMD4B, TUBB6, PINX1, DDX19B, GRWD1, PARD6B, ARRB2, SBF1, THOC5, PSMC3, POLR3A, LOC102724159, LDHB, VPS16, ACTC1, CKMT1A, CDC42EP1, MBOAT7, PACSIN2, AUP1, RARS1, PRPS1, ATP1B3, RARS2, DHX36, COPG2, PRSS1, PDLIM7, SLC27A2, DHX30, ACTR1A, MTFR1, EIF2S2, HSP90B1, EZR, NAP1L4, RCN1, TCP1, GTPBP1, ABHD6, PIP5K1A, FUBP3, NSUN4, ZNF787, A2ML1, PCBP3, MRM3, STK38L, FAF1, TIMM50, ABI1, FLOT2, NOC4L, TMEM132A, PECR, TUSC3, TKT, PRMT1, DNAJB12, TCERG1, SMPD4, PRKAA2, PIGK, VPS53, FAHD2A, RDX, DTNBP1, LMAN2, TOR1A, IMP4, MTFR1L, DNAJA3, EEFSEC, SBNO1, PDCD6IP, ACSM3, NOAZFP, EXT2, KIF5B, FAM76A, TGM1, MED23, TOP3B, OSBPL5, RPL6, COPA, UPF1, PNN, ERMP1, MTHFD1, MT-ND4, RPL13A, NT5DC3, EIF3G, OTUB1, LMAN2L, MTHFD2, ENTPD7, NHERF2, KRT80, EIF3I, UFD1, RPL3, RO60, ZC3H8, PDS5A, ABT1, GTF2H4, TM9SF4, VPS4A, GFM1, HLTF, SPART, BMP7, IFT56, NMT1, FKRP, DTNA, MTREX, MAD1L1, CMSS1, PLOD3, TARBP2, SLC16A1, EPB41L3, EIF2B3, LYZ, VANGL2, DBR1, RBMS2, UTP4, DHCR24, VWA8, MSI1, ZC3HAV1, PGAM5, SRSF10, PWP1, WDR74, ZC3H4, SMU1, DNAJA2, FXR2, VPS35, ALG2, LRRC40, PARP16, PSMC1, AMOT, ACLY, MGME1, CLNS1A, ZNHIT6, CIAO1, PIK3R1, TBL2, MAP2K1, NUP93, TSR1, VAPA, ODR4, MED17, SLC4A7, YWHAQ, RDH13, CSTA, POLR2C, MLST8, PUM1, DPY19L1, CPVL, UBE3C, SF3A3, MPHOSPH10, CCNB1, DDX24, USP9X, BMS1, ERGIC1, TWNK, RPS2, TMOD3, AIP, INTS13, NOP53, RBBP7, RSL1D1, COG3, PAIP1, MTERF2, TDRKH, DRG1, HSPD1, RBBP5, HSD17B7, GNAS, DYNC1LI1, CSE1L, TSR3, SLC4A1AP, DIMT1, PACSIN3, SAFB, TUBB2A, JPH1, GALNT1, CHERP, P3H4, BLM, KRT82, MICU1, NDEL1, IMPDH2, DIS3, DHX8, NFS1, CSTF1, ENO1, RBM26, FTSJ3, PIGT, ALG6, SLC30A6, DIRAS2, ZDHHC6, MFN2, MAP4K4, LSG1, LUC7L, DAXX, VPS41, ZDHHC17, MRPS15, PEX14, AAR2, CSNK2A2, EIF5B, SEH1L, EXOSC9, MTHFD1L, ATP6V1A, RPS6KA1, ALDOA, TGFBRAP1, EHD4, BCS1L, AP2A1, EHHADH, HNRNPF, ARMC6, TPP2, LMNB2, PLOD1, B3GAT3, ATP5MF-PTCD1, RMND5A, RPS27A, DDX42, NOP58, RPN2, AFG2B, TRMT6, PCBP2, RACK1, TMEM135, DNAJC25, ARCN1, SRSF1, EPHA6, LPGAT1, PIGN, DDX54, VPS26B, LCN1, GGCX, PARS2, TCAF1, DCTN2, MRPS31, B4GALT3, NUP160, MRPS18B, BZW2, VARS1, ANXA2, TRMT1L, BCR, GNL1, RPP40, ACADVL, CUL2, CLASP2, PSMD4, SCFD2, RRBP1, KRT4, TEX10, PTRH2, TIAL1, UCKL1, NELFE, ISY1, ACADSB, SLC16A10, TMTC3, LTF, VPS52, APLP2, XAB2, POLB, RPS13, AP3M2, GPKOW, BRD2, TOR3A, VPS35L, KRT85, HDAC1, TRMU, TUBB4B, SKIC2, EIF3CL, GOLGA5, CTNNAL1, WBP11, MLYCD, CSTF3, PGAP4, SF3B1, NMD3, TFRC, WASHC5, DONSON, DDX17, LENG1, TMEM237, APEX1, IDH3B, NCBP1, NOMO1, MAN1A2, EXOG, PEX1, MMS19, ERC1, SELENOM, RNH1, EXOSC2, MCM5, NOL9, RINT1, HYOU1, DHRS7, IPO4, PDIA5, VDAC1, EIF3J, PAAF1, SLC39A6, SYF2, SNX9, OGDH, SH3GLB1, VANGL1, TTC13, CCDC124, SRRM2, NLRX1, IPO5, ABCB7, DNAJC10, FAM50A, PITRM1, UGGT2, MRPS5, SRP72, EMD, CEPT1, XRCC5, UFSP2, PTDSS2, LLGL1, RPS25, CKAP4, PITPNB, ZDHHC18, TRAF2, PPP1CA, U2AF2, STX5, RBMS3, CCAR2, ACAT1, WDR7, KRT78, GOPC, UVRAG, AGPAT4, HBB, MOGS, RPS26, MRPL4, DDX5, NUP107, HAX1, RFC3, ZNF326, CDC5L, STK11IP, CDKAL1, TSPYL1, TOP2A, SFPQ, CDC27, HSPA4L, MPG, SCAMP3, TAMM41, RPS3, COPG1, PRPS2, SNX14, SLC12A2, SFXN1, MBNL1, GPAA1, TUT7, ZNF48, RBM14, SCFD1, PUF60, ACTB, TRMT61B, TCF25, PPAN-P2RY11, TJP1, CTNNBL1, HSPA8, SET, CALML5, TP53, COG1, PCNA, GRK6, OTUD6B, PTBP3, CLASP1, PCCB, SND1, NOMO3, SPATS2, PRKAA1, CENPH, ACOX1, TUBB, TBC1D10A, MICU2, KRT9, RRP1, MCCC1, MTMR6, DCP2, GLB1L2, RFT1, VIM, NAF1, MPP7, TUBG1, RPL18A, MID1, ADCK1, XRCC3, ARG1, GLT8D1, UFL1, DBT, NPM3, RAD21, CCZ1B, RPS5, TECR, IGF2BP2, ECT2, LGALS3BP, ABCF3, ZFPL1, CUL4B, EEF1A1, ZNF768, BABAM2, ERCC6L, NDUFA10, MRPL14, TRIP13, WRNIP1, KRT72, PKP1, MPP2, SF3B3, CAPZA2, RPL36, FNDC3A, SCD, LONP2, EDC3, NUP98, ZNF622, CNOT1, TOR1B, PSMD2, EI24, GIGYF2, RCC2, PCID2, CYP2S1, LUC7L2, CUL1, ATAD1, NUP35, PUS7, CLP1, CDC73, SRSF7, PRMT5, CAAP1, NACC1, PES1, ELP3, NOSIP, SFXN3, DNAAF5, WDR20, CHDH, GTF2B, PAICS, NOC2L, SWAP70, EPB41L4B, SF1, POMT1, ITPK1, GLUD1, QSOX2, MTA1, PARP2, RPP38, HTRA2, GAPDHS, GTF3C4, EEF1A2, NOC3L, USP7, SARM1, BECN1, WDR48, CNP, CSTF2, GLS, METAP1, YES1, HNRNPR, DMD, PTDSS1, RRP9, TNIK, RPS4X, KPNA4, SCCPDH, MRPS30, GEMIN4, CARS2, NOP9, KRT74, TUBB2B, NIPSNAP1, GALNT2, XRN2, RPS6KA3, NSUN2, METTL8, KRT33B, MARK3, CSNK2A1, GART, SFXN2, NAMPT, RHOT1, DGCR8, NDUFAF7, ZC3H15, YARS2, PRR11, GANAB, ARHGAP1, PRDX4, CNNM2, AQR, TFB1M, HDGFL2, IQGAP1, TTC7B, SRSF4, GUF1, NACA, MAGED1, MYO1C, SELENBP1, CLCC1, NEDD8-MDP1, S100A8, DDX41, PDCD2L, CDS2, PRKAG1, DDX52, ACSL3, ANKLE2, WDR11, NAPA, MRPL3, SLC25A36, TMEM39B, INTS11, PKN2, ACIN1, CYB5R3, PDCD2, MRPL45, SUMO1, RPF1, EDRF1, STX17, FASTKD4, TRIM21, RNF138, SPNS1, DUSP11, FEN1, SERPINB12, GNL3, HAT1, TFIP11, GNL2, FIP1L1, STK39, PXYLP1, HEATR3, DAZAP1, PPP1CC, DDX23, RPL7A, MFF, EEF1B2, GPN1, ANP32E, EFNB1, AP2B1, HSD17B12, NPM1, USP22, AP1G1, STAT3, IMPDH1, LGALS7, GNS, PCK2, CCT6A, SEC24B, KRT19, RPS9, STUB1, FASTKD2, STX12, MRPS22, TSEN34, TRIM28, CCDC47, FLAD1, CCT6B, PEX16, PC, MGAT2, ANAPC5, WASHC2C, GGH, NELFB, YBX1, TNKS, CDSN, P3H3, DDB1, PTK7, UTP15, ACTR3, FARSA, POLR2B, HK1, RNPS1, HNRNPH3, UTP14A, TSLIG3A, NAP1L1, RIOK3, AAAS, PDSS2, TTC17, SPATS2L, MAP2K2, GCAT, WDR12, SCAF8, POLG2, STIP1, KRT14, B4GAT1, PRMT3, TMPO, PABPC4, DDX56, CELF1, YTHDF2, EXOSC8, PPIA, DSC3, EDC4, RPL29, USP39, TYMS, PSMC6, SRP54, DNAJB14, DNAJB6, RCC1L, DRC4, EIF4G2, GLE1, NUDCD2, ECH1, COQ8A, AGO2, BUD13, DHX33, YIPF3, VCPIP1, MED15, PIGU, PIH1D1, EXOC4, RRP15, RPL34, RHBDD2, PSMD7, XPNPEP3, G3BP2, NGDN, HMMR, CWF19L1, EAPP, ALDH1L2, TUBB4A, FAM20B, LIN28B, COPB2, EIF2B1, CLUH, NT5C3A, IQCB1, HLA-B, RPL10, MBTPS1, NUF2, PIP4K2A, NDUFAF5, SMAD5, FAM120A, DNPEP, HOMER1, HSPA9, NONO, LMNA, SEL1L, POLR3F, TMEM214, RPL24, CDC45, KRT18, ARAF, AIFM1, MRPL44, ADD1, YIPF5, SLC30A7, FDFT1, PTCD3, ABHD12, SGPP1, DNAAF10, SLC25A6, COX15, PSMC2, DNAJC1, MRPL37, HGH1, LPCAT2, EIF3A, LARP1, STOML2, FMR1, DNAJC17, CCAR1, MSH2, LANCL2, NCLN, NDUFAF1, ADSL, SLC35B2, OCRL, VAC14, EFTUD2, SERPINH1, CACTIN, RAB13, SPRING1, TSSC4, MIGA1, CHCHD3, SNX2, MALSU1, INPP5K, KPLCE, OLA1, TXNDC5, STIM1, STXBP3, MUL1, CCDC86, HNRNPCL4, CEP55, POLR3C, RANBP2, UTP18, HNRNPK, XPO1, DLG3, TXLNA, HARS2, ACTR1B, RBM39, STK4, TOP1, PRPF3, DDX18, PNO1, ACTR2, EIF2B4, PDK3, MYO19, MCM3, IARS1, KPNB1, MTG2, TAPT1, WNT5A, RPS8, NIFK, IDH2, ATP1A1, GALNT4, SFXN4, SNRNP200, RNF2, B4GALT5, MMUT, MFGE8, TOMM70, METTL15, VPS26A, LUC7L3, THRAP3, FLII, WLS, ACTL6A, RBM4B, LRRC8A, PIK3R4, TBPL2, SART1, DDRGK1, LBR, OSBP, ABCF2, IVD, RSAD1, EIF3H, JUP, CYFIP2, DNAJB4, DDX55, RRS1, SNX5, RPRD1A, CORO1B, WDR43, TYW1, CSDE1, LTV1, FLG2, GLRX3, HACL2, PRPF38A, ASCC2, POLRMT, HNRNPU, SLC25A4, SMN1, SHOC2, SNRPA, LMNB1, NAA15, GYS1, SLIRP, USP12, RPL18, DGAT1, MTX1, NAT10, DIP2B, ATP13A1, ASCC1, EIF4A2, QKI, WDR82, EIF2S1, ORC5, RASSF1, PER2, YWHAZ, ATP5F1A, ANKFY1, PRPF6, HDLBP, HSPBP1, DDX10, ABCB10, SUCLG1, ABHD16A, P4HB, OAT, PELO, XXYLT1, FAF2, SLC1A5, KRI1, ZNF346, C1GALT1C1, PPM1B, CDC40, MED27, MDH2, ARRDC1, NUP42, URGCP, PTOV1, C1orf35, SEC62, EPHB2, AFDN, RPS10-NUDT3, ATP5F1C, SUPV3L1, STARD3, ECSIT, KLC2, NT5DC2, PTBP1, DCAF7, ACTR10, METAP2, NSMCE3, TOE1, HS2ST1, CAPN1, LARP7, TRIP10, HSPA14, FLOT1, BCLAF1, SYMPK, RPS24, UQCRC1, MRPS35, PRPF31, RPS23, NOA1, DNAJC3, ATP6V0A1, DLG1, CSNK1G3, AGPAT5, PPP6C, TLN1, TPM1, KIN, SLU7, CANT1, SEC13, EIF2B2, KDM1A, PHAX, UPF3B, KRT31, SOAT1, PRKACB, RPLP0, PTBP2, LRRC41, CKAP5, PRSS2, PREB, SARS2, PLOD2, FNBP1, DGKE, LNPK, RPL30, STXBP1, TTC19, GTPBP6, MTG1, CDK17, RPL7, CHMP6, THOC1, SMARCAD1, CD2BP2, KARS1, SDF4, AP1M1, DHODH, FAM8A1, AGK, ATAD3A, PIGO, ITPRIPL1, AKAP1, GFPT1, IDH3A, CHAF1B, OMA1, ERLEC1, NOP56, SCGB1D2, KRT7, HRNR, PRC1, BBS7, L2HGDH, MAN1A1, CAMK2G, STX18, MAPK1, FKBP8, ARHGEF39, HNRNPH2, ALAS1, SHMT2, RBM4, PEX3, MRPL38, ESYT2, RDH10, HIRIP3, MFN1, EIF2D, MTPAP, POMK, FPGS, BYSL, CCT5, FADS1, HTATSF1, SLC25A25, NSMCE4A, CAPRIN1, HDAC2, NCKAP1, CDK5RAP1, RPS6, THOC6, IRS4, SLC25A5, VMP1, MTRF1, XPR1, MED14, PDHB, CHUK, GTF2E1, ZC3H18, NMT2, NGRN, PPP2R2A, EIF4G1, KIF3A, NUP37, DDOST, RPL4, PI4K2A, NAA25, QPCTL, AZGP1, MTDH, SDAD1, EXT1, RPAP3, OXA1L, ARG2, URB2, JAK1, CSNK1D, SIN3A, ARMC8, OSBPL8, H6PD, AURKB, MCM6, CNNM4, ASPH, GNPAT, DYRK1A, RPL27, YTHDC1, SSRP1, SNW1, DHX15, RRP8, SLC2A1, SLC25A13, CRAT, BAG5, KIF2A, EIF2AK2, DDX49, AFG2A, MTFMT, SLC25A19, TRMT2B, CSNK1A1, TRUB1, GOLGA2, PPHLN1, ENAH, GSDMA, MRS2, TAPBP, CLGN, ASTE1, MGAT5, USP10, RPRD1B, PMPCB, RFC2, UNC45A, RPL28, POLA2, S100A7, ELAVL2, ATAD3B, HAUS4, PABPC1, BRIX1, KRT17, SLC1A3, HADHA, NOP14, TMEM245, USP8, CDK13, ZW10, MCM4, SLC25A12, PLEKHO1, STX4, GTF2H2, STX2, ELAVL1, RPA1, ACSF3, PTPN2, TRABD, ARID4A, NUFIP1, MRM1, EIF3M, CBLL1, MCCC2, NUP155, RPL13, RBM22, SLC25A16, EIF4B, SLBP, RFC1, SMG9, ALB, PCDH7, CUL3, ACSL4, RPL27A, GAPDH, SESN2, NRDE2, TMX4, ADRM1, RPS6KB2, PARG, FHOD1, NXF1, NUP62, RMC1, H1-3, HSD17B4, MORF4L2, AP2A2, DHX9, TFB2M, CLPX, GPAT4, EXOSC10, BAG6, KIF4A, ESYT1, PIGA, SFXN5, PRORP, LARP4, PNPLA8, DAP3, HSPB1, PSMD6, LRRC47, MRPS9, RANBP10, MTA2, TRIP6, PNPT1, POR, SRSF6, DDX27, CS, WASF2, EARS2, STAU1, MANEA, WDR45, NARS2, ERLIN2, GALNT11, GALNT7, PHYH, SEC63, DCAF1, U2SURP, PPIE, FASTKD1, HNRNPM, GCNT1, HSP90AA1, TUBA4A, EBNA1BP2, TLE3, TNPO1, RRAGD, ZC3H7A, VPS8, SLC27A4, DAG1, METTL13, STK26, DARS1, PSMD14, RRP7A, UTP3, PRIM2, ENPP1, WARS2, TUBA1C, CDC37, HMOX2, PRRC2C, LIMS4, NOL7, TBC1D20, BLMH, EIF2B5, APTX, CCT2, SERAC1, GTF2E2, MRPL15, CASC3, CLTC, MTCH1, RIOK2, ACOX3, FLG, HNRNPUL2, ZNF629, ACAD11, SPG7, FMNL2, GCFC2, MSI2, RPL31, SNX18, VPS51, RCN2, APOL2, TRIM4, NUCLEOLIN, ESS2, CYFIP1, U2AF1, DDX51, PTK2, PYCR2, TARS1, TRIM26, ZBTB11, GNB2, HBS1L, FOXRED2, ALDH3A2, PRPF4, TRA2A, ILK, OGFOD3, XRCC6, TBR1, GPN3, TMEM106B, SRPK2, LRRC8C, RNASE7, PRPF19, RUVBL1, TEX264, USP30, ATP1B1, GULP1, KRT73, PDSS1, LSM11, ACOT8, RFC5, SF3A1, MUCL1, CCT8, PDE12, ZFC3H1, LRRC8E, IFT74, SMC2, OTUD4, RMDN3, RTN4, POMT2, PQBP1, OGT, DUSP9, NSUN3, USP16, CHST14, PSMA6, ABCE1, CC2D1A, SRSF2, UTP25, RPL23, DHTKD1, APP, SNTB2, PRDX1, FARSB, RPUSD4, GCDH, STRAP, DSG1, SLK, DHX40, EIF5, MGST3, TXN, SRSF5, MGARP, KHDRBS1, AARS2, RPL22, RAB3GAP2, TUBA1B, PBDC1, GNA12, TELO2, HNRNPA0, KIAA2013, SF3B4, PCYT1A, DYNC1I2, GPHRB, TUFM, C17orf75, ANAPC7, WDR33, PTPN1, DDX21, GPATCH4, NSF, DNAJB1, RAVER1, B4GALT7, TIA1, SLMAP, UBTF, LDHA, VDAC2, SURF2, CLPB, DDX46, PI4KB, RPL35, KRT83, NOL11, YBX3, MARS2, PDHA1, DDX39A, SELENOF, PUM3, OSBP2, SLC3A2, RBM34, MGAT1, TMEM120A, SLC25A23, WFS1, MCL1, SEC61A2, EXOC1, SPTAN1, MBTPS2, ILF2, UBAP2L, CCDC51, FAM204A, FNDC3B, POLDIP3, MMAA, EXOC7, DIAPH3, USO1, WDR44, SETD3, ELMO2, VCP, H2BC15, NEU1, RBM5, THOC3, MRPL39, ELAC2, POLD2, GTPBP10, LARS2, ANGEL1, HSP90AB1, SSB, PCDHAC2, NCOA5, KPRP, SAMHD1, COG5, TRIM25, VPS33B, TRIM33, QTRT2, PRDX3, RAE1, SPTLC2, PHB1, PAFAH1B1, WDR3, TRAPPC10, SLC27A3, DNAJC21, UBR5, DDX50, SAFB2, RRP1B, NDUFS2, UBXN4, RBSN, MORF4L1, TRAP1, RPL36A, ERI1, PYCR1, DCAF15, BCKDHB, PSMD12, HNRNPUL1, TUBGCP4, DCTN1, RBM28, ERLIN1, STAG2, CLPTM1L, MTMR1, CRNKL1, AP5B1, XPO5, SLC39A7, ZC3HAV1L, MATR3, STK3, EPHX1, HSPA4, DHDDS, SEC61A1, MTERF1, FBL, POLG, CCT3, SURF4, PSMD3, POLR1E, CNOT3, EEF1G, EEF1D, PURA, NPLOC4, ERFE, PDIA3, LAS1L, CREG1, MNAT1, RRP12, KBTBD8, RPTOR, CPSF2, COG8, KCTD10, HECTD1, KCMF1, VPS45, TSG101, ARMH3, ORC2, ST7, HNRNPLL, SLC35E1, HADHB, WDR75, GRSF1, PSMD11, TIMM23B, SYNCRIP, RTCA, CDC23, TRUB2, GBA1, EIPR1, DNM2, RPL26, CTNND1, DIPK1B, GOLM2, LEMD2, LETM1, FYTTD1, COL18A1, CAMK2D, PIP4K2C, PISD, SURF6, CTPS1, MTERF3, SNX6, COPS4, HMG20A, SLC30A9, AMPD2, PAF1, PDK1, WDR5, PA2G4, WWOX, COG4, GSTP1, GTF2F1, OCIAD1, MBD3, TMEM115, STK25, RCL1, ACAD9, GLG1, ADPGK, NSDHL, MED19, TBK1, MFAP1, CHPF2, STRN3, EIF4A3, KRT2, WDR77, DTWD2, SKIC3, KTN1, KRT6B, MRPL1, TLE4, SF3B2, ARFIP2, COPS3, ELOA, EXOC3, FRA10AC1, CPSF6, CCDC137, COG6, HNRNPDL, S100A9, KRT6A, TUBGCP3, NDUFS1, EIF3B, ZC3H11A, GALNT16, SACM1L, CHMP4B, GDAP1, CRY2, ADAR, RPL15, LCLAT1, FEM1B, PSMD1, STK38, LSM14A, CASP14, TMEM183A, MTR, GPD2, MEPCE, SF3A2, SDHA, NCCRP1, KRT3, NARS1, KIF3B, DDX11, EXOC2, LMF2, HLA-C, AP3M1, SBSN, ALG11, ABCF1, GPAM, ASNS, TARS2, PKM, PFKP, PDCD4, ACADM, BRCC3, EIF3D, SGPL1, PNPLA6, EEF2, DDX6, HNRNPH1, HSPA6, MSN, APMAP, PRKRA, CERS2, AMFR, DNM1L, ATP2C1, TMLHE, PSMA5, TEFM, ATXN2L, HSPA2, GFM2, PRRC2B, ARL6IP5, PEX10, HSDL1, HELLS, CYC1, PSMD13, HSDL2, FASN, DCAF13, LONP1, MTX3, DVL3, CNOT11, COPS2, SERPINA12, ARHGEF7, TOMM40, RPUSD3, PHB2, ACAD10, CANX, BOP1, ADAMTS1, SRSF8, FARS2, HNRNPA1, EWSR1, COPB1, ACBD5, JCHAIN, BUD23, IGF2BP3, CMAS, PTCD2, ZNF277, ACAP2, WDR18, DSP, LRRC59, KRT77, MT-ND2, AURKA, ANXA1, KIF2C, GLUL, CSNK1G2, GEMIN5, DEK, THUMPD3, KHSRP, UGT8, IGF2BP1, POGLUT2, FADS2, ARMCX3, DDX28, ME2, COG7, VPS50, SLC25A11, KPNA2, NUFIP2, KRT5, MAGED2, TRO, CHTF18, DNAJC7, NUP85, CUX1, IARS2, GTPBP3, C12orf43, AP2M1, EXD2, SMAD1, NASP, TXLNG, PPP2R1A, RPL5, ANKRD27, GOLGA3, UBXN8, CCDC22, SLC30A5, RNF34, STRN, KLC4, ZGPAT, RALY, GPX8, MTFR2, GNAI2, AMY2A, NSUN5, NKRF, ORC4, EMC3, GXYLT1, PURB, SART3, SLC18B1, HK2, FBXO28, UQCRC2, STAT1, COLGALT1, PIK3C3, FANCI, HAUS8, PPP2CB, PHKG2, GPS1, ABHD18, AKAP8L, UPF2, HERC5, FUS, RNF121, SEC23B, COPE, MCM7, GTF3C5, CHID1, RMP64, PIGS, FIBP, AGPS, UBE2J1, DDX3X, FECH, MAT2A, HSPA5, WWP2, SRPK1, RBMX2, NELFCD, PAK1IP1, RIOK1, MYO1D, CALR, API5, DIPK2A, TGM3, GPR50, DHCR7, FOXRED1, YTHDC2, UBAC2, IK, FAM76B, ERGIC3, GPAT3, POLD3, BAIAP2L1, DDX1, SPHK2, LEO1, DDX31, EFNB2, RPL23A, KRT10, CTR9, RCC1, SLC30A1, PRKD2, PSMC5, CLPTM1, DNAJC11, LPCAT1, COXFA4, EXTL2, FAM91A1, GGCT, SRRT, SLC25A24, VPS33A, TRAM1, OTULINL, CPT1A, ZRANB2, ATP6V1H, DCTN4, NOM1, GLRX5, BCCIP, ZNF207, CORO1C, ANKRD17, NAA30, MTHFSD, RANGAP1, CTNNA1, EIF2S3, PBXIP1, SMC4, IFT52, TMEM43, ACSL1, WTAP, IPO8, CPSF7, NAA35, PLK1, RPA2, EMC2, SNRNP70, ALDH16A1, KPNA1, SRP68, EPRS1, AKAP8, MT-ND5, PIP, ALG10, MT-ATP8, IDH3G, RBM25, PFKL, MRE11, IWS1, CFAP57, MCAT, PRKCI, DHX35, RAD50, PKLR, CCDC59, RPS14, EPB41L5, SAMM50, EHD1, MTIF2, CSTB, CDK9, NOB1, MAP2K7, PPFIA1, USP46, MTO1, ERCC3, SNAP47, COQ6, IPO7, TIMM44, TRA2B, SRGAP1, PPP1CB, IFNA2, MAPRE2, NUMB, HBA1, IBA57, GNL3L, IFRD1, CDC123, CAMLG, GPR180, KPNA6, ELP1, LPCAT4, PRPSAP2, FXR1, MRPS27, CCDC6, CHPF, POLR3D, TTI1, PRSS3, YTHDF3, NUDC, STARD7, CASK, PRDX2, ETF1, PUS1, SEC61B, RPL17-C18orf32, IFT46, GTF2I, TUBGCP2, NFXL1, TRIP4, LRPAP1, DHX29, TARDBP, POLR1B, GOLIM4, PDPR, NDUFA9, PSPC1, LSR, EMC1, AASDHPPT, MIA2, C1GALT1, PRKD3, RMND1, THAP11, DDX20, DKC1, SLC25A32, PRIM1, GOT2, OSBPL11, TMEM165, STT3A, KPNA5, IMMT, IGHMBP2, BZW1, POMGNT2, STEAP3, B3GALT6, RSBN1, WDR36, NCAPG, RETSAT, RBBP4, OSGEPL1, DLD, DSC1, RPS3A, ATXN2, SKIC8, ATP5F1B, KLHDC4, HACD3, CCDC8, UBQLN2, NEO1, DNAJA1, DHRS13, ZFR, POMGNT1, DROSHA, SLC25A40, LARP4B, PGS1, PCBP1, TRMT11, EPB41, HEXIM1, PRKAR2A, BAG3, LACTB, PELP1, RBM27, RIOX2, SMAD2, ERGIC2, RUVBL2, PRPSAP1, DARS2, PYGL, KRT13, SERPINB3, TOR1AIP1, BTRC, VDAC3, SLC25A1, PARN, YTHDF1, SCRIB, PATL1, GLT8D2, DDX47, NUP88, TSFM, EEPD1, SUN2, RFC4, LSM14B, RECQL, OSBPL3, CRTAP, RPL19, TTC4, RPL9, ANKZF1, SLC25A33, MTERF4, COASY, KLHDC3, DERA, MED24, POP1, FOCAD, MKRN2, TTC21B, COG2, TOMM20, TJP2, FASTKD3, NLE1, ADGRL2, LRCH3, ARHGEF1, IRAK1, DNAJC9, ARPC1B, MAEA, MARK2, ECPAS, MED4, DNAJC2, ALG8, WDR26, MIOS, PPM1L, SMYD3, SUPT5H, FASTKD5, ATXN10, YME1L1, STT3B, MSH6, ATP6V1B1, MOV10, ALKBH5, SENP3, LRPPRC, RBM6, LYAR, AP3B1, CYP51A1, ZCCHC8, TLE1, CPSF3, H4C1, XYLT2, RPL14, RBM10, TSLIG3B, METTL17, PHGDH, CAPZA1, KRT35, PEX6, CAD, IFRD2, REXO4, PDCD7, RANBP9, RBM15, GTF3C2, RUFY1, KRT1, RDH14, KPNA3, GHDC, WDR6, TAF8, PIN1, FUBP1, RHOT2, DHX16, SERBP1, DLST, UPRT, SCYL1, CDC20, CCT4, HNRNPC, HIGD2A, ARHGAP17, ANGEL2, PRNP, MICAL3, SLC39A10, ALG12, CCT7, RBM42, LARS1, AP3D1, BCKDK, PEX12, GHITM, PABPN1, MAGEB2, TRMT2A, NEMF, TMEM33, ALDH6A1, NCBP3, ALG1, MUS81, NVL, GRN, AIMP1, EIF3C, NOL10, SUCLA2, PFKM, GDI1, DNAJB11, NOP2, BSG, OS9, MAN1B1, MYBBP1A, CPSF1, PRKAR1A, INTS3, HNRNPAB, UXS1, STRBP, AFG3L2, CEBPZ, CNOT6L, AIMP2, DLAT, ILF3, FUT8, HDHD5, FAR1, GMPPA, CDK5RAP3, KRT16, EIF2A, SUPT16H, COPS5, KATNA1, SQSTM1, PANK4, RNF126, ADAM10, CWC22, HNRNPA2B1, ERAL1, EIF3E, TMEM161A, GLDC, TIMM17B, SSR1, LRRFIP1, RPSA, PARVB, GTF3C3, TUBA1A, TBL1XR1, PFKFB3, PAN3, VRK2, MAP4, SQLE, GNB1, VPS18, HAUS5, RPN1, S100A14, DCAF12, DHX38, MAK16, ACOT9, PPIL4, NDUFV1, EXOSC7, ALDH18A1, UCHL5, SNRNP40, TM9SF3, SMC3, HLA-A, DHX37, SLC25A22, HNRNPL, EIF3L, KIF11, DUSP12, C1QBP, SLC25A3, HSPA1B, ROCK1, CNOT2, HNRNPA3, SPTLC1, SMC1A, IKBIP, AP1B1, KRR1, RBMX, ECI2, G3BP1, GET4, ELP2, PSMC4, MIEF1, DDX39B, THAP12, PARP1, CAT, PDIA6, POLDIP2, EPHA2, INTS14, HSPH1, EPB41L2, NOLC1, PRKACA, RPL8, VPS11, ENDOD1, UMPS, RPS18, PRKAB1, EIF4A1
Column: jitc-2023-007627supp006.xlsx-Sheet1-Gene_Names

Paper: PMC10626827
